Gene lists read by software from the paper's tables and supplementary files (Rummagene). Names were converted to human gene symbols, whatever the organism studied; row order is not kept.

Genes (36): AIFM1, ALOX15, BAX, BCL2, BID, BIRC2, BIRC3, CAMK2A, CAMK2B, CAMK2D, CAMK2G, CAPN1, CAPN2, CASP1, CASP8, CFLAR, CHMP1A, CHMP1B, CHMP2A, CHMP2B, CHMP3, CHMP4A, CHMP4B, CHMP4C, CHMP5, CHMP6, CHMP7, CYBB, CYLD, DNM1L, EIF2AK2, FADD, FAF1, FAS, FASLG, FTH1
Column: Table_1.docx-0-Gene_ID
Caption: genes were retrieved from the mRNA expression matrix of EC in TCGA database ( **Supplementary Table S1**)  Click here for additional data file

Genes (36): FTL, GLUD1, GLUD2, GLUL, HMGB1, HSP90AA1, HSP90AB1, IFNA1, IFNA10, IFNA13, IFNA14, IFNA16, IFNA17, IFNA2, IFNA21, IFNA4, IFNA5, IFNA6, IFNA7, IFNA8, IFNAR1, IFNAR2, IFNB1, IFNG, IFNGR1, IFNGR2, IL1A, IL1B, IL33, IRF9, JAK1, JAK2, JAK3, JMJD7-PLA2G4B, MAPK10, MAPK8
Column: Table_1.docx-0-Gene_ID_1
Caption: genes were retrieved from the mRNA expression matrix of EC in TCGA database ( **Supplementary Table S1**)  Click here for additional data file

Genes (36): MAPK9, NLRP3, PARP1, PGAM5, PLA2G4A, PLA2G4B, PLA2G4C, PLA2G4D, PLA2G4E, PLA2G4F, PPIA, PPID, PYCARD, PYGB, PYGL, PYGM, RBCK1, RIPK1, RIPK3, RNF103-CHMP3, RNF31, SHARPIN, SLC25A31, SLC25A4, SLC25A5, SMPD1, SPATA2, SPATA2L, SQSTM1, STAT1, STAT2, STAT3, STAT4, STAT5A, STAT5B, STAT6
Column: Table_1.docx-0-Gene_ID_2
Caption: genes were retrieved from the mRNA expression matrix of EC in TCGA database ( **Supplementary Table S1**)  Click here for additional data file

Genes (36): IPMK, ITPK1, MAP3K7, MLKL, MYC, OTULIN, PANX1, SIRT3, TEAD1, TICAM1, TICAM2, TLR3, TLR4, TNF, TNFAIP3, TNFRSF10A, TNFRSF10B, TNFRSF1A, TNFRSF1B, TNFSF10, TRADD, TRAF2, TRAF5, TRIM11, TRPM7, TSC1, TYK2, USP21, USP22, VDAC1, VDAC2, VDAC3, VPS4A, VPS4B, XIAP, ZBP1
Column: Table_1.docx-0-Gene_ID_3
Caption: genes were retrieved from the mRNA expression matrix of EC in TCGA database ( **Supplementary Table S1**)  Click here for additional data file

Genes (34): ALK, APP, ATRX, AXL, BACH2, BCL2L11, BNIP3, BRAF, CD40, CDKN2A, DIABLO, DNMT1, EGFR, FLT3, GATA3, HAT1, HDAC9, HSPA4, ID1, IDH1, IDH2, KLF9, LEF1, MPG, MYCN, PLK1, RIGI, SIRT1, SIRT2, SLC39A7, STUB1, TARDBP, TERT, TNFRSF21
Column: Table_1.docx-0-Gene_ID_4
Caption: genes were retrieved from the mRNA expression matrix of EC in TCGA database ( **Supplementary Table S1**)  Click here for additional data file

Paper: PMC9708746
